Paper: PMC5025758
Source: Rummagene, which extracts columns of genes from supplementary tables. Genes are given as human symbols even where the study used another organism, and not in the table's order.

Column: ncomms12581-s7.xlsx-Table_6-Unnamed_1
Caption: Supplementary Data 6Competition binding of human cell lines with GSK3011724A-derivatised beads. Proteins identified with GSK3011724A-tagged analogue (1)-matrix in lysates from HEK293 cells, K562 cells, and placenta tissue. Generation of IC50 values for test compound GSK3011724A (Sample volume, 1.0 mL; protein extract, 5.0 mg/sample; 2 mM compound concentration on beads)
Genes (1470): A2M, A2ML1, AAAS, AAMP, ABCB6, ABCB7, ABCB8, ABCD3, ABHD12, ABI1, ACAA1, ACACA, ACAD8, ACAD9, ACADSB, ACADVL, ACLY, ACOT8, ACOX1, ACP1, ACSL3, ACTB, ACTC1, ACTL6A, ACTN1, ACTN4, ACTR10, ACTR1A, ACTR2, ACTR3, ADAMTSL4, ADCK1, ADRM1, ADSS2, AGK, AGL, AGPAT2, AGPAT3, AGPAT4, AGPS, AGT, AHCY, AHNAK, AHSG, AIFM1, AIMP1, AIMP2, AIP, AK2, AKAP9, ALDH18A1, ALDH7A1, ALDH9A1, ALDOA, ALG1, ALG3, ALG8, ALKBH4, ALYREF, AMPD2, ANAPC1, ANKRD28, ANP32B, ANXA1, ANXA11, ANXA2, ANXA7, AP2A1, AP2B1, AP2S1, AP3B1, AP3S1, APEH, APIP, APOA1, APOB, APOBEC3C, ARCN1, ARF3, ARF4, ARFGEF1, ARFGEF2, ARG1, ARHGEF7, ARID1A, ARL1, ARL15, ARL6IP5, ARMC6, ARMC8, ARPC2, ARPC3, ARPC4, ARV1, ASAH1, ASH2L, ASNS, ASPRV1, ATAD3A, ATL3, ATM, ATP1A1, ATP1B3, ATP2A2, ATP2A3, ATP5F1A, ATP5F1B, ATP5F1C, ATP5F1D, ATP5F1E, ATP5IF1, ATP5ME, ATP5MG, ATP5PB, ATP5PD, ATP5PO, ATP6V1A, ATP6V1H, ATR, ATXN2L, AUP1, AURKA, BAG2, BAG4, BAG6, BANF1, BCAP31, BCAT1, BID, BIRC6, BLMH, BLOC1S5, BLVRB, BOLA2, BRI3BP, BTBD9, BTF3, BUB3, BZW1, BZW2, C1QBP, C3, C4B, C5, C8B, CACYBP, CAD, CALB1, CALM1, CAMK2G, CAND1, CANX, CAP1, CAPN1, CAPN2, CAPN6, CAPNS1, CAPZA1, CAPZA2, CAPZB, CARM1, CARS1, CASP14, CASP3, CAST, CAT, CAV1, CBR1, CBS, CBX3, CCAR2, CCDC127, CCS, CCT2, CCT3, CCT4, CCT5, CCT6A, CCT7, CCT8, CD2AP, CDC16, CDC23, CDC37, CDC42, CDC73, CDIPT, CDK2, CDK5, CDKN2A, CDS2, CENPE, CENPF, CEPT1, CERS2, CERS5, CFH, CFL1, CGA, CHCHD3, CHERP, CHMP1A, CHPT1, CHUK, CIAO3, CIAPIN1, CIP2A, CISD2, CKAP4, CLCC1, CLIC1, CLIP1, CLN3, CLPTM1L, CLTA, CLTB, CLTC, CMBL, CNBP, CNN2, CNN3, CNOT1, CNOT10, CNOT12, CNOT2, CNOT9, COASY, COG2, COG3, COG4, COG5, COG6, COG7, COG8, COL14A1, COL1A1, COLEC12, COLGALT1, COMT, COPA, COPB1, COPB2, COPE, COPG1, COPS4, CORO1C, COX15, COX17, COX4I1, COX5A, COX5B, COX6B1, COXFA4, CPOX, CPSF1, CPSF3, CRKL, CRYZL1, CS, CSE1L, CSH1, CSK, CSNK2A1, CSNK2B, CSRP2, CSTB, CSTF2, CTH, CTNND1, CTPS1, CTPS2, CTSA, CTSB, CTSC, CTSD, CTSZ, CTTN, CUL3, CUL4A, CUL5, CUTA, CYFIP1, CYP11A1, CYP19A1, DAD1, DAP3, DARS1, DBN1, DCAF7, DCD, DCK, DCN, DCTD, DCTN1, DCTN2, DCTN3, DCTPP1, DDB1, DDOST, DDX1, DDX17, DDX20, DDX3X, DDX5, DDX6, DECR2, DENND2C, DGAT1, DGUOK, DHCR24, DHCR7, DHFR, DHRS2, DHX15, DHX36, DHX9, DIAPH1, DLAT, DLD, DLST, DNAAF10, DNAAF5, DNAJA1, DNAJA2, DNAJA3, DNAJC10, DNAJC13, DNAJC19, DNAJC7, DNAJC9, DNPEP, DOCK2, DPM1, DRG1, DSG1, DSTN, DUT, DYM, DYNC1H1, DYNC1I2, DYNC1LI1, DYNC1LI2, DYNLRB1, ECH1, ECHS1, ECI1, ECM1, ECPAS, EDC4, EEA1, EEF1A1, EEF1B2, EEF1D, EEF1E1, EEF1G, EEF2, EFHD2, EFTUD2, EI24, EIF2B3, EIF3B, EIF3C, EIF3E, EIF3F, EIF3G, EIF3H, EIF3I, EIF3J, EIF3K, EIF3L, EIF3M, EIF4A1, EIF4A3, EIF4E, EIF4G1, EIF5A, EIF6, ELAVL1, ELMO1, ELOB, ELOVL1, ELOVL5, ELOVL6, ELOVL7, ELP1, EMC1, EMD, ENAH, ENDOD1, ENO1, ENPP1, ENY2, EPG5, EPHX2, EPHX4, EPPK1, EPRS1, EPS15, EPS15L1, ERAL1, ERAP1, ERGIC1, ERH, ERLIN1, ERLIN2, ERMP1, ERO1A, ERP29, ESYT1, ESYT2, ETFA, EWSR1, EXOC2, EXOC4, EZR, F13A1, FABP5, FAF2, FAM8A1, FANCI, FAR1, FARSA, FARSB, FASN, FASTKD1, FASTKD5, FBLN1, FBXO22, FETUB, FGA, FGG, FHOD1, FKBP15, FKBP1A, FLAD1, FLG, FLG2, FLNA, FLNB, FLNC, FLOT1, FLOT2, FN3K, FN3KRP, FNTA, FRYL, FSCN1, FUBP1, FUS, G6PD, GABPA, GALC, GANAB, GAPDH, GART, GATAD2A, GBF1, GCC2, GCDH, GCLC, GCLM, GCN1, GDA, GDI2, GEMIN4, GEMIN5, GFPT1, GGA2, GGCT, GGH, GIGYF2, GLOD4, GLRX, GLUD1, GLUL, GM2A, GMDS, GMPS, GNAS, GNB1L, GOLGA2, GOLGA3, GOLGA4, GOLGB1, GOLIM4, GOPC, GPAA1, GPAT4, GPD2, GPHN, GPHRA, GPX1, GPX4, GRB2, GSDMA, GSN, GSPT1, GSR, GSTM3, GSTP1, GTF2I, GTF3C3, GTF3C4, GTSF1, GYS1, H1-2, H2AC7, H4C1, HACD2, HACD3, HACL2, HADHA, HADHB, HAL, HARS1, HAT1, HBA1, HBB, HBG1, HBZ, HCCS, HCFC1, HDAC1, HDAC10, HDAC2, HDAC6, HDGF, HDHD3, HEATR1, HERC4, HEXA, HEXB, HINT1, HM13, HMGCL, HMMR, HNRNPA2B1, HNRNPA3, HNRNPC, HNRNPD, HNRNPF, HNRNPH1, HNRNPH2, HNRNPK, HNRNPL, HNRNPM, HNRNPU, HNRNPUL1, HOXB9, HPCAL1, HPGD, HPR, HPRT1, HSD11B2, HSD17B1, HSD17B10, HSD17B12, HSD17B4, HSD3B1, HSDL2, HSP90AA1, HSP90AB1, HSP90B1, HSPA14, HSPA1A, HSPA2, HSPA4, HSPA5, HSPA8, HSPA9, HSPB1, HSPBP1, HSPD1, HSPE1, HSPH1, HTATSF1, HTT, HUWE1, IAH1, IARS1, IDE, IDH2, IDH3B, IGF2BP1, IGF2BP3, IGF2R, IKBKB, IKBKG, ILF3, IMMT, IMPDH2, INPP5K, IPO11, IPO13, IPO4, IPO5, IPO7, IPO8, IPO9, IQGAP1, IQGAP2, IRAK1, ISCA2, ISOC1, ISOC2, ISYNA1, ITGB1, ITPA, KARS1, KCTD12, KCTD6, KDELR1, KDM1A, KEAP1, KHDRBS1, KHSRP, KIF11, KIF2C, KIF5B, KLHDC8B, KLHL23, KNG1, KNTC1, KPNA3, KPNB1, KTN1, LAMA2, LAMA4, LAMB1, LAMB2, LAMC1, LAMP1, LANCL1, LANCL2, LARP1, LARS1, LBR, LCP1, LDHA, LDHB, LGALS1, LGALS3BP, LGMN, LIN28B, LIN7C, LMAN1, LMAN2, LMBR1, LMBRD2, LMNA, LMNB1, LMNB2, LNPK, LPCAT1, LPCAT3, LRP1, LRPPRC, LRRC40, LRRC59, LRRFIP1, LSM12, LSM14A, LTF, LTN1, LUC7L2, LYPLA1, LYPLA2, LYRM7, MACF1, MACO1, MAD2L1, MAEA, MAGEB2, MAP1B, MAP4, MAPK1, MAPK14, MAPK8, MAPK9, MAPKAPK2, MARCKS, MAT2A, MAT2B, MBD3, MBNL1, MBOAT1, MBOAT7, MCCC1, MCCC2, MCM3, MCM5, MCM7, MDH1, MDH2, MDN1, MED14, MED17, MED20, MED23, MED24, MED28, MEMO1, MEST, METAP1D, MGST3, MIA3, MKRN1, MKRN2, MLST8, MOB4, MON2, MPDU1, MPP1, MRE11, MRPL1, MRPL12, MRPL13, MRPL19, MRPL37, MRPL38, MRPL39, MRPL40, MRPL48, MRPL49, MRPL50, MRPL53, MRPL58, MRPS2, MRPS22, MRPS23, MRPS27, MSH2, MSH6, MSN, MSRB3, MT-CO2, MT-ND2, MT-ND4, MTAP, MTCH2, MTHFD1, MTHFD1L, MTREX, MTX2, MVD, MYADM, MYBBP1A, MYD88, MYH10, MYH11, MYH9, MYL4, MYL6, MYO1B, MYO1C, MYO1D, NAP1L4, NARF, NASP, NCAPD2, NCAPG, NCAPG2, NCAPH, NCBP1, NCBP2, NCDN, NCKAP1, NCLN, NDUFA13, NDUFA8, NDUFB10, NDUFS2, NDUFS3, NDUFV1, NDUFV2, NEFL, NEFM, NEK9, NF1, NFU1, NIPSNAP2, NIT1, NME1-NME2, NME3, NMNAT1, NOC2L, NOLC1, NONO, NOSIP, NPM1, NQO2, NRDC, NSF, NT5DC1, NT5DC2, NUBP1, NUBP2, NUCLEOLIN, NUDC, NUDCD1, NUDT1, NUDT16L1, NUDT21, NUMA1, NUP107, NUP133, NUP153, NUP155, NUP160, NUP188, NUP205, NUP210, NUP214, NUP37, NUP85, NUP88, NUP93, NUP98, OAT, OGDH, OGFR, OGT, OLFM4, OMA1, OPA1, OSBPL8, OSTC, OTUB1, P3H1, P4HA1, P4HB, PABPC1, PABPC4, PAF1, PAICS, PANK4, PAQR7, PARK7, PARP1, PARS2, PBK, PC, PCBD1, PCBD2, PCBP1, PCBP2, PCCA, PCCB, PCID2, PCM1, PCMT1, PCNT, PCYT2, PDCD4, PDCD6, PDCD6IP, PDE10A, PDE12, PDHA1, PDHB, PDHX, PDIA3, PDIA6, PDS5A, PDXK, PEBP1, PEF1, PELO, PELP1, PEX1, PEX11B, PEX14, PEX3, PFAS, PFDN2, PFDN5, PFDN6, PFKL, PFKP, PFN1, PFN2, PGAM1, PGAM5, PGK1, PGLS, PGM3, PGP, PHB1, PHB2, PHF5A, PHGDH, PHKB, PI4K2B, PI4KA, PICALM, PIGA, PIGK, PIGM, PIGN, PIGO, PIGS, PIGT, PIGU, PIGW, PIK3R4, PITPNB, PKM, PKP1, PLD3, PLEC, PLG, PLOD1, PLOD3, PLPBP, PLS3, PM20D2, PML, PPA1, PPA2, PPAT, PPIB, PPM1G, PPME1, PPP1CA, PPP2CA, PPP2R1A, PPP2R2A, PPP4C, PPP4R2, PPP5C, PPP6C, PPP6R1, PPP6R3, PPT1, PRCP, PRDX1, PRDX2, PRDX3, PRDX4, PRDX6, PREB, PRKACA, PRKAG1, PRKAR1A, PRKAR2A, PRKCQ, PRKDC, PRMT1, PRMT3, PRMT5, PRPF19, PRPF4, PRPF8, PRPS1, PSAP, PSG9, PSMA1, PSMA2, PSMA3, PSMA4, PSMA5, PSMA6, PSMA7, PSMB1, PSMB2, PSMB3, PSMB4, PSMB5, PSMB6, PSMB7, PSMC1, PSMC2, PSMC3, PSMC4, PSMC5, PSMC6, PSMD1, PSMD11, PSMD12, PSMD13, PSMD14, PSMD2, PSMD3, PSMD4, PSMD6, PSMD8, PSMD9, PSME1, PSME2, PSME3, PSME3IP1, PSMG1, PTBP1, PTCD1, PTCD3, PTDSS1, PTDSS2, PTER, PTGES3, PTPN1, PTPN11, PTRH2, PUF60, PURA, PURB, PUS1, PZP, RAB10, RAB11B, RAB14, RAB18, RAB1A, RAB1B, RAB2A, RAB32, RAB5C, RAB6A, RAB7A, RABGGTB, RABL3, RACK1, RAD50, RAI14, RAMAC, RAN, RANBP1, RANBP2, RANGAP1, RAP1A, RARS1, RBBP4, RBBP5, RBBP7, RBM14, RBM17, RCC2, RCE1, RCOR1, RDH10, RECQL, REEP5, RELA, RER1, RFC2, RFC5, RFT1, RHAG, RHBDD1, RHBDD2, RIF1, RIPK1, RIPK2, RMND5A, RNASET2, RNF121, RNF139, RNF145, RNF213, RNF5, RNH1, RNMT, RNPEP, RO60, ROCK2, RPAP3, RPIA, RPL10A, RPL11, RPL12, RPL14, RPL30, RPL38, RPL7, RPLP1, RPLP2, RPN1, RPN2, RPS10, RPS11, RPS12, RPS13, RPS14, RPS15A, RPS16, RPS17, RPS20, RPS21, RPS27A, RPS29, RPS3, RPS3A, RPS4X, RPS5, RPS7, RPS9, RPSA, RRAGC, RRBP1, RRM1, RRM2B, RTCA, RTN4, RUFY1, RUVBL1, RUVBL2, S100A10, S100A11, S100P, SAAL1, SACS, SAMM50, SARAF, SART3, SCAMP2, SCD, SCFD2, SDC1, SDHA, SDHB, SEC11A, SEC13, SEC16A, SEC22B, SEC23A, SEC23B, SEC24A, SEC24B, SEC24C, SEC31A, SEC61A1, SEC61B, SEC63, SEH1L, SELENBP1, SELENOF, SEPTIN11, SEPTIN7, SEPTIN9, SERBP1, SERINC1, SERINC3, SERPINA1, SERPINA12, SERPINB1, SERPINB2, SERPINB6, SERPINB7, SERPINB9, SERPINC1, SERPINH1, SET, SF1, SF3A1, SF3A2, SF3A3, SF3B1, SF3B2, SF3B3, SF3B4, SF3B6, SFPQ, SFXN4, SH3GL1, SHMT2, SIGMAR1, SIN3A, SKIC3, SKIC8, SKP1, SLC16A1, SLC16A3, SLC1A5, SLC22A11, SLC25A11, SLC25A13, SLC25A17, SLC25A21, SLC25A3, SLC25A4, SLC25A5, SLC25A6, SLC2A1, SLC30A7, SLC33A1, SLC35B2, SLC35E1, SLC35E3, SLC38A1, SLC39A1, SLC39A14, SLC39A7, SLC43A2, SLC43A3, SLC50A1, SLC5A3, SLC5A6, SLC61A1, SLC67A1, SLC7A1, SLC7A5, SLC7A6, SLMAP, SMAP1, SMARCB1, SMARCC1, SMARCC2, SMARCE1, SMC1A, SMC2, SMC3, SMC4, SMN1, SMPD4, SNAP23, SND1, SNRNP200, SNRNP40, SNRPA, SNRPA1, SNRPB, SNRPB2, SNRPD2, SNRPD3, SNRPE, SNX1, SNX9, SOAT1, SOD1, SON, SORT1, SPAG5, SPC25, SPCS2, SPCS3, SPINT1, SPN, SPNS1, SPR, SPRR3, SPTA1, SPTAN1, SPTBN1, SPTLC1, SPTLC2, SRD5A3, SRI, SRP14, SRP54, SRP68, SRP72, SRRM2, SRSF1, SRSF2, SRSF3, SRSF6, SSB, SSBP1, SSR1, SSR3, SSR4, ST13, ST7, STAG2, STAT1, STAT3, STAT5A, STAT5B, STAU1, STIM1, STIP1, STOM, STOML2, STRA6, STRAP, STRIP1, STT3A, SUB1, SUMO1, SURF4, SYNCRIP, SYVN1, TACC3, TAF9B, TAGLN2, TALDO1, TARBP1, TARDBP, TARS1, TARS2, TBC1D15, TBCB, TBCD, TBL1XR1, TCOF1, TCP1, TECR, TELO2, TENT5A, TF, TFAM, TFCP2, TFG, TFRC, TGFBI, TGM1, TGM2, TGM3, THADA, THOC1, THOC2, THOC3, THOC6, THOC7, THOP1, THUMPD3, TIMM50, TIPRL, TK1, TK2, TKT, TLCD3A, TLN1, TM9SF2, TM9SF3, TMED10, TMED2, TMED5, TMED9, TMEM120A, TMEM147, TMEM161A, TMEM161B, TMEM164, TMEM181, TMEM184C, TMEM33, TMEM41A, TMEM41B, TMEM43, TMEM87A, TMEM97, TMOD3, TMPO, TMX1, TMX3, TNPO1, TNPO2, TNPO3, TP53BP1, TPI1, TPM3, TPM4, TPP2, TPPP3, TPR, TRAF2, TRAM1, TRAP1, TRIM25, TRIM28, TRIM5, TRIM59, TRIM65, TRIP11, TRIP13, TRMT112, TRRAP, TSG101, TSN, TSPO, TTC27, TTI1, TTK, TUBA1A, TUBA4A, TUBB, TUBB2B, TUBB4B, TUBB6, TUBG1, TUBGCP2, TUBGCP4, TUFM, TXLNA, TXN, TXNDC12, TXNRD1, TYMS, U2AF1, UBA1, UBA5, UBA6, UBAP2L, UBE2I, UBE2L3, UBE2L6, UBE2N, UBIAD1, UBL4A, UBR4, UBR5, UBR7, UBTF, UFC1, UGGT1, UPP1, UQCRC2, URB1, URB2, USP15, USP24, USP5, USP9X, UTRN, VAC14, VAPA, VARS1, VASP, VBP1, VCL, VCP, VDAC1, VDAC2, VDAC3, VIM, VKORC1, VKORC1L1, VPS35, VTN, WARS1, WASF2, WDR26, WDR45, WDR5, WDR6, WDR77, WDR82, WDR91, WFS1, WLS, WNK1, XPO1, XPO4, XPO5, XPO6, XPO7, XPOT, XRCC5, XRCC6, YBX1, YEATS4, YIPF3, YIPF4, YIPF5, YWHAE, YWHAG, YWHAH, YWHAQ, YWHAZ, ZC3H11A, ZC3H14, ZC3H4, ZC3H8, ZC3HAV1L, ZNF207, ZNF609, ZNRD2, ZRANB2, ZW10, ZWILCH
